Paper: PMC8345524
Source: Rummagene, which extracts columns of genes from supplementary tables. Genes are given as human symbols even where the study used another organism, and not in the table's order.

Column: cancers-13-03882.nxml--Gene_Symbol
Caption: which include nodes of gene/gene products of known and/or predicted interactions, are described in **Table 1**  Molecules included in the primary heart sarcomas interactions networks CS 1–6ACEACTA1ADD1ADD3ADSSANXA1ASS1CASP3CBX7CCND1CD34CDC123CDK4CDKN2ACDKN2BCXCL1CXCL8CYB5ADECR1DNAH11DYNLL1EDN1EIF2S3EGFREP300ETV6F8FBRSFGF2FGFR1FIP1L1GATA4HAND1HDAC2HLA-DQA1HLA-DRB1HMGA2HRASHSPB1IFI6IL6ISG15KDRKITKMT2DKRASLGALS3MDM2MEF2AMMP1MMP2MYCMYH8NBNNGFRNKX2-5NOTCH1NRASPCGF5PCNAPDGFRAPDGFRBPECAM1PIK3CAPLCG1POT1POTEFPRKAR1ARHOBRFC2RPL13ARPLP0SCDSDC2SMARCD3SMSSOX9SS18SSX2TIMP1TNFRSF13BTP53VWFWWTR1
Genes (84): CD34, HLA-DRB1, CDK4, RPL13A, MYH8, F8, CXCL1, SCD, ADD1, RPLP0, NGFR, CCND1, CBX7, GATA4, ETV6, MYC, CASP3, ADD3, TNFRSF13B, ADSS2, EDN1, FBRS, VWF, MEF2A, SMARCD3, ASS1, NBN, DNAH11, KIT, FIP1L1, SDC2, ISG15, KDR, SOX9, HAND1, MDM2, TP53, WWTR1, EP300, PECAM1, RHOB, PRKAR1A, CDC123, ACE, SMS, EIF2S3, CXCL8, MMP1, POTEF, EGFR, PCGF5, HSPB1, HRAS, KMT2D, PLCG1, LGALS3, PDGFRA, DYNLL1, HLA-DQA1, SS18, KRAS, DECR1, NRAS, PIK3CA, FGFR1, CYB5A, ANXA1, SSX2, PDGFRB, IFI6, ACTA1, NOTCH1, POT1, HDAC2, HMGA2, NKX2-5, CDKN2A, PCNA, MMP2, FGF2, CDKN2B, IL6, TIMP1, RFC2
